Paper: PMC6973132
Gene lists read by software from the paper's tables and supplementary files (Rummagene). Names were converted to human gene symbols, whatever the organism studied; row order is not kept.

Column: JOR-38-182.nxml--Genes
Caption: to the regression model based on the gene expression dataset. As shown in Table **5**  Genes Found to Strongly Contribute to the PLS Regression ModelRUNX2MMP‐2P2RX7CD163COL1A1LOXMRC1SCXTGFβ1COL3A1TGF‐β1
Genes (8): CD163 COL1A1 COL3A1 LOX MRC1 P2RX7 RUNX2 SCX

Column: JOR-38-182.nxml--Gene_Expression_Mean_SD
Genes (13): CD163 COL1A1 COL3A1 COMP LOX MKX MRC1 P2RX7 RUNX2 SCX SOX9 TLR3 TNMD
